Paper: PMC4203327
Source: Rummagene, which extracts columns of genes from supplementary tables. Genes are given as human symbols even where the study used another organism, and not in the table's order.

Column: or-32-05-1772.nxml--CD_antigens
Caption: was obtained by CD13 or CD14 staining among the CD45(+)/GFP(+) cells (Fig. 1B and **Table II**)  Anti-CD antibody staining of peripheral blood samples from two cancer patientsCD2CD13CD14CD15CD19CD45CD203c
Genes (7): ANPEP CD14 CD19 CD2 ENPP3 FUT4 PTPRC
